Paper: PMC12356265
Source: Rummagene, which extracts columns of genes from supplementary tables. Genes are given as human symbols even where the study used another organism, and not in the table's order.

Column: sciadv.adw4693_sm.pdf-51-Type_3
Genes (5): C2, C3, C5, C6, C4A
